Paper: PMC13342175
Source: Rummagene, which extracts columns of genes from supplementary tables. Genes are given as human symbols even where the study used another organism, and not in the table's order.

Column: v1.xml-Table_1-Gene; v1.xml-Table_2-Gene
Genes (6): HLA-B HLA-C HLA-DPB1 HLA-DQA1 HLA-DQB1 NCR3
